Paper: PMC11312928
Gene lists read by software from the paper's tables and supplementary files (Rummagene). Names were converted to human gene symbols, whatever the organism studied; row order is not kept.

Column: 12885_2024_12758_MOESM1_ESM.docx-0-Supplementary_Table_S1_Primers_for_qRT-PCR_assay
Genes (6): DNMT1, GAPDH, RASAL1, TET1, TET2, TET3
